Paper: PMC11689130
Gene lists read by software from the paper's tables and supplementary files (Rummagene). Names were converted to human gene symbols, whatever the organism studied; row order is not kept.

Column: EPH-110-79-s001.docx-0-Table_S1_Assay_product_numbers_coefficient_of_variations_and_dilutions
Genes (9): FABP2, HAVCR1, IGFBP7, IL10, IL15, IL1RN, IL6, LBP, LCN2
